Paper: PMC3901561
Gene lists read by software from the paper's tables and supplementary files (Rummagene). Names were converted to human gene symbols, whatever the organism studied; row order is not kept.

Column: 1757-2215-7-12.nxml--miRNA
Caption: the miRNA “seed region”, i.e., nucleotides 2-8 on the 5′ end of the miRNA [**1**]  Prediction of miR-200 binding sites on FN1, ZEB1, ZEB2, KRT7, KRT8 and KRT18 mRNAsPrediction algorithmFN1ZEB1ZEB2KRT7KRT8KRT18
Genes (6): KRT7, ZEB1, KRT18, ZEB2, FN1, KRT8
